Paper: PMC5660147
Source: Rummagene, which extracts columns of genes from supplementary tables. Genes are given as human symbols even where the study used another organism, and not in the table's order.

Column: 10456_2017_9576_MOESM7_ESM.xlsx-Table_S4-Supplementary_Table_4_Differentially_genes_in_merged_data_set
Caption: Supplementary material 7 (XLSX 28 kb)
Genes (218): AARD ABCC8 ACTA1 ACTG2 ACTR3C ACTRT2 ADA AIF1L AJUBA AK4 ALKAL2 AMN1 ANKRD37 AP1AR ARHGAP42 ARHGEF19 ARHGEF25 ARL6IP1 ATG16L2 BCL3 BEST1 BHLHE40 BHLHE41 BIRC3 BRCA2 BRICD5 C11orf87 C11orf96 C18orf32 C1QL4 C1orf21 C2CD4C C5orf58 CA4 CAMKMT CAMSAP2 CARD10 CBR3 CCDC148 CCDC150 CCDC71L CCL14 CCL20 CD247 CDK18 CFAP210 CHAC1 CLDN9 CNGA1 COL15A1 COL16A1 COXFA4L2 CRPPA CTCFL CXCL1 CXCL10 CXCL2 CXCL6 CXCL8 CYB5R5 DCAF16 DCLK3 DDIT4 DENND6B DLGAP5 DLL3 DNAAF19 DNER DNM3 DOK5 DPY19L2 DRC2 EHBP1L1 ELAPOR1 ENOX1 ERC2 ESRRB FAM167A FAM220A FAXC FBN3 FIG4 FIGNL2 GALC GBP1 GEN1 GLI1 GPER1 GPR160 GSDMB GUCY1B1 HAS2 HAUS4 HDX HES2 HILPDA HNRNPU IER3 IFI16 IFI6 IFIT2 IGIP IL2RG INHBA INHBE INSC INSL3 ITGA11 JPH4 KCTD16 KRT71 LACC1 LEMD1 LHFPL4 LRRC26 LRRC37A3 LRRC75B LYPD1 MACF1 MAMDC2 MAMLD1 MCMBP MEIOB METTL23 METTL25B MEX3B MINDY3 MNMIP1 MROH6 MTCL2 MYBL1 NAA25 NKAIN4 NLRP10 NMRK1 NMRK2 NPPB NR0B1 NT5M NUSAP1 OCM2 ODAD1 P2RX6 PCSK9 PDGFB PDZD2 PGAP4 PIP5KL1 PLK5 PLLP POLR3E POMGNT2 PPFIA4 PPP1R3C PPP3CC PREX2 PRSS35 PRTFDC1 PTH1R PTPRN RAB40A RALGAPA2 RELB RFLNA RINL RNF182 RUNDC3B S100A2 S100Z SACK1D SAXO4 SCG2 SCN2A SEMA4B SERPINA3 SFR1 SHROOM2 SKA1 SLC1A2 SLC27A2 SMCO2 SOX21 STC1 STK32B SULF1 SYNE3 TENM1 TENM4 TENT5B TEX19 THBS2 TLE6 TMEM143 TMEM150C TMEM182 TMEM190 TMEM35B TMEM59L TOR4A TRAM1L1 TRIM54 TRIM66 TUBB2B TUBB8 TXNDC16 UBASH3A UBD UQCRHL VPREB3 VXN WRAP73 ZBBX ZNF280A ZNF404 ZNF66 ZNF737 ZNF827 ZSCAN12

Column: 10456_2017_9576_MOESM7_ESM.xlsx-Table_S4-Unnamed_3
Caption: Supplementary material 7 (XLSX 28 kb)
Genes (218): ACP3 ACSS3 ACTMAP ADAMTS1 ADCY10 ADRB1 ALX1 ALYREF ANKRD60 ANO3 ANO4 APOBEC2 APOC3 ARHGAP36 ASIC5 ASXL3 ATG13 ATL1 ATXN3L BEND4 BORCS8 BRD7 C1QTNF9 CAAP1 CABS1 CADM2 CAPN14 CARD18 CARMIL3 CATSPERD CCDC102B CCDC141 CCDC170 CDHR1 CELF3 CEP57L1 CFAP54 CHI3L1 CIMIP2A CLEC18A CMC2 COA7 COL6A5 COL6A6 COX14 CPXM1 CRP CYP7B1 CYSRT1 DCST1 DDTL DEFB105B DMKN DMRTC1 DOLK DRC1 ECT2L EDDM3A ELFN2 EMC7 EMC9 EN1 EPHX4 EPYC EXD1 EXOG FABP12 FAM163A FAM187B FBXO41 FCRL1 FGF7 FHDC1 FIMP1 FNDC4 GAL GLOD5 GPATCH2L GPR183 GSDMA GSX2 H1-2 HACL1 HEPN1 HLX ICAM2 IGFBP2 IL1RAPL1 IL20RA IL26 IL40 INA INSRR INTS13 IQCF5 ISM1 KANK4 KHDC1L KLHDC9 KLHL32 KLHL34 KPRP KRT2 KRT34 KRT73 KRT78 KRTAP1-5 KRTAP3-1 LCE1F LCE2A LIAT1 LIPG LPAR5 LVRN LYG1 MCHR1 METTL21A MFSD12 MGAT3 MICOS10 MIEN1 MINAR2 MMP27 MROH2A MS4A14 MSRB1 MSTN NCAN NCKAP1L NDUFAF5 NECAB2 NKAIN3 NOD2 NPSR1 OCIAD2 OPALIN OR7A5 P3H4 PARP15 PDE6G PDZK1IP1 PGAP3 PGPEP1L PHYHIPL PIDD1 PLGRKT POTEB POTED PRAG1 PRAMEF8 PRSS2 PRSS3 PTH2R RANBP3L RASAL3 RBMXL2 RBMXL3 RFPL4B RGSL1 RHOXF2B RNF112 RRP36 RSPH1 RXFP1 SBSPON SCUBE3 SDR9C7 SHC4 SHLD1 SIAH3 SIDT1 SLC16A10 SLC22A25 SLC35G1 SLC38A11 SLIRP SLX4 SLX9 SNX31 SNX32 SOBP SPHKAP SPMIP9 SPNS1 SRSF9 STAP1 STRA8 TAF7L TAGLN3 TAS2R42 TEFM TEX35 TEX47 THSD7A TLCD4-RWDD3 TMEM132C TMEM196 TMEM213 TMEM214 TMEM234 TMEM35A TMTC1 TNFRSF11B TPGS2 TPRG1 TTC6 TUBB4B UBE2U UBN2 UNC93A USHBP1 VAT1L ZG16B ZMAT4 ZNF280B ZNF33B ZNF750 ZSCAN5A
